Paper: PMC12717255
Gene lists read by software from the paper's tables and supplementary files (Rummagene). Names were converted to human gene symbols, whatever the organism studied; row order is not kept.

Column: 41598_2025_27954_MOESM1_ESM.docx-1-Gene_name
Genes (8): IFI6, GAPDH, HPRT1, IL6, CXCL10, IFIH1, TNFSF10, OAS2
